Gene lists read by software from the paper's tables and supplementary files (Rummagene). Names were converted to human gene symbols, whatever the organism studied; row order is not kept.

Genes (302): MXD1 SOX2 BIRC5 JUP KCNK6 RNF19B SMOX TM4SF19 GRB7 STMN1 IRF6 ZBED2 VIM FAM20C HAS3 ITGA2 XBP1 YPEL5 SH3BGRL3 NAGK VSNL1 DUSP1 MMP9 TMEM17 KLF9 TNS3 RFC5 GJB5 MCM7 FLNB SH3PXD2A SIVA1 HPCAL1 KLF13 ARFGAP3 INAVA PRIM1 E2F2 SAT1 PLAU ALYREF PTPN12 LARP6 COQ3 RDH16 TMEM154 PCNA TUBB2A ZWINT TSC22D3 RHOC MAP1LC3B ANGPTL4 DNMT1 CCDC34 ULK1 LAMA3 IRF9 ZFP36 TMC6 ITGB4 TGFB1I1 LAMB3 RAC2 KLC3 BPGM ANXA3 FOXM1 METRNL UHRF1 ITGA3 ACSS2 TNFAIP3 LRATD2 GINS2 SKP2 SH2D5 S100A2 RGCC NUSAP1 ASNS TMEM44 GFPT1 ARHGDIB IRS2 PTDSS1 FEN1 PLAUR S100A11 CYSTM1 CLCF1 ATP9A SPHK1 PPP2R2C RAD51AP1 DAB2 HBEGF CENPM RRAS ARHGEF2 CCNF TSC22D1 TNFRSF25 H2AX POLE2 CDCA7 ODC1 UPP1 NASP SLC16A3 DEK TRIB3 BHLHE40 KIF20A LRRC8A TRIM8 SACK1D RHOB CLDN12 MCM2 SPC24 NPC1 ISG20 IER3 CPXM1 SOCS1 ATP2B4 SLC38A2 STC2 HMGB2 CGB5 TGFA NT5E CDKN1A FXYD5 GJB3 BCAR3 RHOBTB3 EPAS1 CD55 KRT16 RPA1 HACD2 ADRB2 TMBIM1 DLL1 FAM111A FOXD1 RFC4 CPA4 KLF6 MMP10 KLF2 CSF2 AHNAK2 MCL1 OPLAH SACK1A BTG1 PHLDA1 TIMP1 AHNAK UBE2T ATOSB ITGA5 SH3KBP1 CEBPB DLGAP5 MCM4 NIPA1 LAMC2 NET1 CAPRIN2 ERRFI1 KRT17 PIM1 PLEC LFNG CSNK1E PLEK2 MCM10 ANTXR2 NDRG1 GMNN FBXO5 CD68 RESF1 MALL HMGA1 GSK3B MCM6 ATP1B1 NDEL1 MTSS1 CHIC2 ETV5 CDK5R1 IRAK2 GPSM1 PYCARD TRIB1 TYMS EMP1 TIMELESS PNPO CDCP1 DPYSL3 OAF DNAJB2 CXXC5 DUSP6 DGKA GADD45A RRM2 HERPUD1 IL1A MSH6 NIBAN2 FOXO3 PPP1R18 OXSR1 SERPINB1 MT2A GLIPR1 EZR AKAP12 ITPR3 PCLAF PRXL2C CXCL8 MCM3 JUN MCM5 KIF11 RIOK3 RAD51C SPRY4 IL1B HSPE1 RAP1GAP P4HA2 GNA15 SPIRE1 S100A6 KDELR3 S100A16 DUSP5 UNG LRP10 ANO1 PBK FOSL1 AMTN LRRC8C SKA2 PYGB ARHGAP23 ZFP36L1 WIPI1 KLF11 STX1A SPRR1A EXO1 SELENOS LCP1 CITED4 HADH ABCC3 KPNA2 SLC20A1 LYPD1 SNRNP25 PTPRE EHD1 LIMA1 PRSS23 F3 SERPINE1 FERMT1 CLIC4 PDLIM7 PPP1R15A OIP5 MYADM SUPT16H MYLIP ETS1 CGB1 IL11 PGM3 SOX9 SPRY2 DUT PCK2 BCL2L1 ZFP36L2 SNCA KCNK1 WNT10A CYB561A3 ID3 ASF1B
Column: oncotarget-09-5797-s002.docx-0-Symbol

Paper: PMC5814175
